Paper: PMC9768339
Source: Rummagene, which extracts columns of genes from supplementary tables. Genes are given as human symbols even where the study used another organism, and not in the table's order.

Column: DataSheet5.XLSX-string_interactions_Cytoscape_T-name; DataSheet5.XLSX-string_interactions_Cytoscape_T-name_1; DataSheet5.XLSX-string_interactions_Cytoscape_T-shared_name
Caption: Click here for additional data file
Genes (258): LAMB3, PCK1, DST, HSPB7, KLB, AK5, MEOX2, KIFC1, PI15, SAA1, EGR3, CFD, CA3, NUF2, ZBTB16, TP63, SORBS1, MMP13, VEGFD, ANGPTL4, KRT14, CTHRC1, DMD, PI16, CAV2, COL11A1, ADAMTS5, GPC3, BBOX1, KLF4, KIT, MMP11, MISP, CHL1, DGAT2, LYVE1, PIGR, GPAM, TGFBR2, MUC1, PITX1, CLDN5, ID4, ZFP36, PTN, AQP1, WIF1, CALB2, LEP, DPT, INHBA, BUB1, ANGPTL1, BUB1B, PPP1R14A, CXCL2, GALNT15, GPX3, IFI6, FOXM1, PTTG1, KCNIP2, ALDH1A1, CENPF, SYNM, ECM2, THRSP, LIFR, TFF1, CNTFR, SPRY2, MELK, MYH11, KRT17, ADAMTS1, FAM107A, ACTG2, CCL21, MME, TRIM29, GSN, HMGCS2, TGFBR3, HSPB6, CCDC69, HBB, KRT15, CLDN8, SLC2A4, MUCL1, GHR, FABP4, KIF4A, BGN, SLC19A3, ADH1C, EFEMP1, BIRC5, AKR1C1, SOSTDC1, COX7A1, SCARA5, MAMDC2, ITGA7, JCHAIN, EGFR, SPARCL1, TNMD, NPR1, MMP1, ATP1A2, SPOUT1, TPX2, CLDN11, TNXB, PIP, CXCL12, EGR1, TXNIP, LPL, SAA2, APCDD1, NTRK2, DLGAP5, PLIN1, MYOC, PDE2A, DDR2, PLAAT5, SNCG, CA4, NEK2, CEACAM6, TAT, FOSB, HBA2, CD36, CEP55, TK1, GJB2, DEFB1, FOS, OXTR, AQP7, CES1, CAV1, SOD3, G0S2, SOX10, TOP2A, RBP7, CLEC3B, AOC3, ANLN, FZD4, NRN1, CXCL10, AKAP12, RBP4, NCAPG, AURKB, GPIHBP1, CDO1, ACSL1, ADRB2, SCN4B, MAOA, ASF1B, FHL1, EBF1, TNS1, KRT5, LTF, SACK1D, CLMP, CST1, KLK5, DUSP1, NDC80, CIDEC, TMEM37, CNN1, EGR2, LMNB1, ISG15, ASPM, S100B, ACKR1, CD300LG, S100A14, ZWINT, LRRC15, FAXDC2, KIF20A, IQGAP3, CCL28, ATF3, AKR1C2, ENPP2, TMEM132C, TRARG1, OGN, SEMA3G, ACVR1C, APOD, ANXA1, ACACB, MYBL2, COX6C, H3C12, CX3CL1, SLIT3, MATN2, SFRP1, TNNT1, PCOLCE2, PLIN4, MFAP4, SVEP1, KLF15, CCNB2, GPD1, IL33, ABCA8, TIMP4, CHRDL1, MAOB, MEOX1, OLFM4, RGS2, UBE2C, LIPE, MYLK, CAVIN2, ADH1B, ADIPOQ, ACTB, UBE2T, H2BC5, KRT19, ITIH5, SYNPO2, CRYAB, DCN, LEPR, COL10A1, PDK4, COL17A1, CIDEA, S100P, PRELP, COMP, OPRPN, CDC20, KRT8, LMOD1, CKS2, AKR1C3

Column: DataSheet2.XLSX-File_S2_csv-Gene_symbol
Caption: Click here for additional data file
Genes (64): AMIGO2, GRAP2, RANBP2, BUB1, ANLN, ESR1, LRP2, CMYA5, IL33, TPX2, PTPN11, KIF23, MELK, RPL4, CEP55, KIF14, NDC80, TP63, ITPR1, IL20RA, UCHL1, PTPRK, NUF2, ABCG2, FN1, NCAPG, APOD, PTEN, NTRK2, HSPA8, ITGB1, PTTG1, ACTB, DLGAP5, SULF1, FYN, MUCL1, EGFR, TOP2A, MCM10, BIRC5, LIN7A, DEPDC1B, CEP126, FOS, PGR, BMAL2, HMGCS2, GFRA1, STC2, ASPM, IGF1, STAT3, AURKB, RERG, RAD51AP1, CDCA2, TFF1, TPRG1, TTK, PRC1, ERBB4, BUB1B, NOTCH1

Column: DataSheet4.XLSX-string_interactions_Cytoscape_N-name; DataSheet4.XLSX-string_interactions_Cytoscape_N-shared_name
Caption: Click here for additional data file
Genes (57): TPX2, RPL4, TFF1, DEPDC1B, NUF2, RAD51AP1, MELK, RERG, STC2, KIF23, RANBP2, IL33, LIN7A, PTPN11, IL20RA, ASPM, APOD, CDCA2, NDC80, NOTCH1, FYN, ITGB1, NCAPG, PTPRK, GRAP2, TTK, DLGAP5, IGF1, AURKB, TPRG1, FN1, ANLN, ERBB4, PTEN, GFRA1, MCM10, PRC1, EGFR, BIRC5, PTTG1, FOS, UCHL1, HSPA8, CEP55, STAT3, ACTB, PGR, TP63, KIF14, ABCG2, ITPR1, NTRK2, ESR1, BUB1, LRP2, BUB1B, TOP2A

Column: fmolb-09-1049741.pdf-3-Unnamed_0
Genes (7): BUB1B, EGFR, AURKB, TOP2A, BIRC5, ASPM, ACTB

Column: fmolb-09-1049741.pdf-6-Target
Genes (5): ACTB, BIRC5, EGFR, TOP2A, AURKB

Column: DataSheet3.XLSX-DEGs_TCGA-gene_name
Caption: Click here for additional data file
Genes (297): HSPB6, OGN, CRYAB, SFRP1, CTXN1, OPRPN, MAOB, PAMR1, HAS3, LIFR, PTTG1, FAM107A, CAV1, CXCL2, NEK2, SYNM, PTN, AK5, CX3CL1, TOP2A, COL10A1, NTRK2, KCNIP2, TAT, AKR1C1, MTURN, IFI6, NNAT, FMO2, SOSTDC1, CCDC69, MELK, ZBTB16, TXNIP, KRT17, ANGPTL1, GPC3, CKS2, ATP1A2, ISG15, TRIM29, CLDN11, CNTFR, UBE2T, SCARA5, CNN1, LMOD1, ADH1B, PPP1R14A, CHRDL1, CLMP, RBP4, NDRG2, COX7A1, RGS2, SCN4B, ISM1, KIFC1, ACTB, PCOLCE2, CD300LG, G0S2, GLYAT, LRRC15, ACSL1, PI15, CCNB2, KLF15, H3C10, GSN, EGR3, SOX10, MT1M, CAV2, JCHAIN, PDE2A, NKAIN1, CST1, ITGA7, GALNT15, BUB1, ECM2, MEOX2, PCK1, DPT, ITM2A, CLDN5, SRPX, IQGAP3, SPARCL1, S100A14, MYH11, SLC19A3, GPAM, HOXA5, PLIN1, MMRN1, ACACB, MYLK, SAMD5, EFEMP1, KLB, NDC80, BUB1B, UBE2C, TP63, CCL21, NUF2, PALMD, CES1, HMGCS2, MMP11, INHBA, BGN, LTF, DST, ADAMTS1, ZWINT, S100B, TRARG1, KRT15, KIF4A, DEFB1, SAA1, TSPAN7, PIGR, AKR1C2, VIT, ACKR1, AKAP12, CEACAM6, LPL, TMEM37, ABCA9, AQP7, ANLN, MAMDC2, PITX1, CLEC3B, CALB2, GABRP, KIT, AQP1, GJB2, CA4, CHL1, SCGB3A1, SOD3, TGFBR2, OXTR, CIDEC, ADAMTS5, SORBS1, CDC20, DCN, TNMD, LEP, DMD, TMEM132C, PI16, MUC1, KIF20A, CXCL10, RERGL, SLIT3, TIMP4, GYG2, CIDEA, MRAS, PAFAH1B3, TMEM100, COL17A1, ECRG4, COL11A1, LYVE1, CXCL12, OLFM4, ABCA8, SYNPO2, ACVR1C, ADRB2, FAXDC2, HSPB7, GPIHBP1, DUSP1, TK1, CEP55, RBP7, BIRC5, COX6C, MISP, BBOX1, AURKB, MEOX1, ADH1C, EGR1, DLGAP5, MME, GPX3, ITIH5, BTNL9, S100P, AOC3, TNNT1, MYBL2, KLK5, PLAAT5, H2BC5, ADIPOQ, KRT8, TNXB, LRRN4CL, TPX2, MATN2, SEMA3G, SVEP1, GHR, EBF1, FOSB, SACK1D, MYOC, ACTG2, ANGPTL4, ID4, ENPP2, FOXM1, PRELP, IL33, HBB, APOD, MMP13, ANXA1, IGFBP6, EGR2, MFAP4, PYCR1, PLIN4, CTHRC1, CD36, TGFBR3, TNS1, THRSP, CA3, CLDN8, SNCG, KLF4, STAC2, LEPR, ATF3, ASPNAT, LGALS12, NCAPG, FABP4, SPRY2, ALDH1A1, DEPP1, WIF1, DDR2, FHL1, KRT5, GPD1, NPR1, PPP1R1A, HLF, LAMB3, CFD, APCDD1, CDO1, VEGFD, CAVIN2, PLAC9, TFF1, ZFP36, SAA2, FZD4, MUCL1, PIP, KRT19, NRN1, EGFR, CCL28, COMP, HBA2, PDK4, MMP1, ASF1B, KRT14, LMNB1, DGAT2, AKR1C3, MAOA, SLC2A4, ASPM, FOS, LIPE, CENPF, CCDC3
